Paper: PMC10019818
Source: Rummagene, which extracts columns of genes from supplementary tables. Genes are given as human symbols even where the study used another organism, and not in the table's order.

Column: Table_2.xlsx-res-Supplementary_Table2
Caption: regression algorithm screened out 37 genes for Sindex calculation ( Figures 5E, F , **Supplementary Table 2**)  278 OS-correlated senescence-high related genes and 37 Sindex genes  Click here for additional data file
Genes (415): YBX2 SMC1B BEND3 CSTF3 CDCA5 MTIF2 ZBED4 POLA2 KIF15 TPX2 PKMYT1 WDR4 NRM LMNB1 PGAM5 LYNX1 ABTB2 HIVEP2 ORC6 DBNDD1 ATL3 GPR180 RCOR2 RBL1 MRPS22 REEP4 MMP1 ESPL1 KIF23 NDRG1 GPR3 STIL MAP7D2 PCSK1N TBC1D7 GINS2 LMNB2 BTNL2 MAGI3 CHRNA5 POC1A SNRPB CENPM CHEK1 POLR3D TYMS MCM6 HRK AKR1E2 PATL1 ATAD2 TIMCC ONECUT2 TMEM52 RPIA IL20RB DNAJB11 DSCC1 SLCO4A1 PSMD2 NUSAP1 PRR11 SEC61A2 FTSJ1 E2F8 FANCD2 KIF1A CENPE LRP8 NKRF BYSL MVD NKX2-5 CCNE2 APEX2 TCF19 SNRPG ASNS PBK CNIH2 CDCA7 PSRC1 GMPS TTF2 KPNA4 SRD5A1 SLC5A6 POLE2 RTN4IP1 S100A11 CHD7 SAE1 CENPK KLRG2 SHMT2 RPUSD3 KIF14 NUTF2 E2F2 IMPDH1 CSE1L IRAK1 FADS1 MCM4 CKAP2L EIF4EBP1 CBR1 CALML5 NUDT3 MTBP CEP55 EMG1 HSD17B10 EBP GINS3 CDCA3 TFAP2C GLMN PLCH1 MCM3 C6orf52 RPF2 RBM38 CDC25A TK1 TXNL4B GABRE SRPK1 SLC7A5 RECQL4 ASPM UCK2 GPSM2 ZNF93 TRIP13 PIGA MCM2 RNASEH2A GPT2 MELK MON1B KNTC1 NUP93 WDR62 CHMP1A CHAF1B GDAP2 DTNA TFRC CCDC86 BRCA1 HYOU1 MUC15 RAD54B POP1 CEP152 KIF20A CDCA2 ORM2 DHX38 CDC25C DLL3 LRRC8B ENOX2 NUP107 MXD3 PLK1 WIPF3 CBX2 GPR63 TUBB3 MASTL TIMELESS PUS7 NPB COCH GNL2 RTN4R NCAPD2 HPS1 GPR37 NCAPG2 TNNT2 MTHFD1 PPP3R1 SOX11 TMSB15A CENPI TAF5 CHCHD3 SF3B3 ARPC5L SEPHS1 PPP1R14B ACOT11 RIPK2 HR RDM1 TTK MPHOSPH10 EME1 NAPG DNAJC9 TMPRSS13 RPP25 MRPS9 SLC2A1 CAMKV VAC14 TOP2A HEATR1 E2F7 CENPN CENPF UNG NETO2 MCM8 SPAG5 VPS4A ORC1 PPIH CPSF3 NEIL3 INCENP LYPD1 ANLN XRCC3 ERCC6L CCNA2 PRAME ELK4 PSMB2 ESRRA LSM2 BARD1 SLC6A15 CDCA4 RIPK4 UBE2S EZH2 RFC5 CDK4 MRPS5 PDCD2L PTDSS1 EIF5B CBX5 AURKB NCAPG MKI67 PSME4 BCL2L12 CDC20 ASF1B NDUFA9 RCAN3 PDHA1 CSTF2 COQ3 RRP9 CKS2 VASH2 GINS4 SACK1D MMS22L RASAL1 BAIAP2L1 FOXP4 XK STOML2 KIFC1 CA9 CCNB2 IFRD1 ATP6V1F SKP2 ZFP64 BMP7 PDE7A CCDC18 POLQ HMGA1 SKA2 CCDC77 PRC1 UBE2C RFWD3 YRDC ZNF670 UMODL1 DDX19A POLR3G KIF24 LHX2 BUB1 CDKN3 PLP2 PDSS1 GPRIN1 POLR2H SNRPA1 DIP2A PSAT1 ALG2 OIP5 ST14 GTPBP4 NPM3 ZWINT UBE2T BIRC5 CTU2 KIF2C STMN1 GPC2 CHAF1A KIF18A FANCG FANCE SPC25 TEAD4 ZNF280C IQGAP3 LY6K ABCF2 PSMB1 RUMY1 SH3GL3 HBQ1 NUP155 PLK4 GPR19 COX4I1 KLHDC3 POLR1C USP6NL RRP36 PREP EYA3 CENPL COQ9 GET4 MPHOSPH9 COG4 HES6 CDC45 CKAP5 FBXO5 CDKN2D MAD2L2 ATAD5 SLURP1 RACGAP1 DONSON RMND5A BLM RBM28 PTTG1 NUDT5 FANCC CDK1 ZC3H18 APOBEC3A AURKA OTX1 GGH ARL5B NRTN NUP205 DDIT4 DLGAP5 NMU NCBP2 NSDHL CCNE1 KIF4A FEN1 MCM7 KTI12 MND1 EIF4E2 SLC25A13 MAGOH GFOD2 WDR77 DKC1 CDK2 UPF3B B3GALNT2 PHF19 CDCA8 HJURP LAD1 PANK1 LIG1 SACK1B TUBA1B FOXM1 ECE2 RAD51AP1 FOXD1 EXO1 SLC35A2 MCM10 C5orf34 DHDH TMEM208 IDH2 CENPA CHODL RPP40 SUMO3 CENPO KATNB1 TROAP

Column: Table_2.xlsx-index_genes-37_Sindex_genes
Genes (37): SOX11 GFOD2 NDRG1 MXD3 BLM IFRD1 SEPHS1 TBC1D7 GPR180 RPP25 DDIT4 NAPG KIF20A LYPD1 ONECUT2 SUMO3 PRAME CENPL PSMB1 SHMT2 GLMN PCSK1N EZH2 SEC61A2 CALML5 WIPF3 STMN1 TUBA1B MPHOSPH10 COQ3 CENPK TROAP RIPK4 RACGAP1 ZBED4 PKMYT1 UMODL1

Column: Table_1.xlsx-Senescence-related_genes-Gene_symbol
Caption: Summary of senescence related gene sets and genes  Click here for additional data file
Genes (872): H2BC26 HIPK2 RAF1 BMI1 LDHA HRAS MARCKS F3 MAP3K5 FOXO3 H4C6 MINK1 PRL CDC42 ATR CDKN1B SPINT2 SMARCA2 SLC2A4 CDC16 HPS5 NELFA LMNA E2F5 TERT IGF1R SMAD7 CDKN2B CGAS H2AC19 EED H2BC6 GUK1 KDSR SENP1 H4C4 PRKDC CCNE1 NEK2 NBN H2AX H2AJ MAPK14 UBE2D1 TSC1 CRYAB ABCA8 ITPR2 USF2 HMGN1 TERF1 UBC MAP1LC3B RXRB MCRS1 PBRM1 POT1 ITPR1 CBS BARD1 TP73 PIK3CB FIS1 RPS27A HLA-G SHC1 MRE11 MAPKAPK2 H2AZ1 RRAS2 KIR2DL4 UGCG IRF3 TP53 PRKCI FBXW11 H2AC8 HIPK1 H1-0 H2BC12 TMEM140 NDRG1 ANAPC10 RPL5 TYMS LMNB1 SLC25A6 UBA52 CAVIN1 LIN52 H3C10 CDK1 ESR2 NSMCE2 KLF5 H3-4 YPEL3 ID2 IL1R2 ADARB1 H2BC7 CBX8 BMPR1A CRTC2 GNAI1 PPARG PPARD TP63 HSPA2 CDK2 E2F7 EIF2AK4 POU2F1 PTGIS CEBPG ABL1 ITGB4 CSNK2A1 MXD1 PPP3CB RRAS ABHD8 ETS1 H3C15 MDH1 MCM3AP TFAP2A BUB1 HNRNPA1 NRGN ENO1 KDM6B NINJ1 GOT1 S100A6 TBX3 ANXA5 EGFR SMAD2 KIT CTH ASS1 HLA-B MAPK1 FILIP1L KMO FBXO5 PGD FOSL2 LLPH HIPK3 CIP2A KCP GMFG ZFY VENTX PLK2 CTSD CBX2 NOX4 WRN TSPYL5 NTN4 AIM2 PROX1 BCL2 ACKR1 CCN2 TSPAN12 CDC20 UBE3A KDM2B SIRT5 ME1 IL1B MDM2 RBL1 IFNG PTGER3 BUB1B MMP1 FOXA1 KRT5 SKIL CALML3 ALDH1A1 DNAJC2 SUN1 ERBB2 AURKB UBE2S TTK CTNNAL1 TSLP H4C13 H2BC11 S1PR1 NR1H2 RNF2 TRPM7 GADD45B H2BC15 DEK RAD9B SOX5 BACE1 PRKCA HAAO BCL6 PRKCD WNT16 TNIK GLB1 ELAVL1 MDH2 CRTC1 COL3A1 PLEKHA7 PGR KAT6A SRF MAPK13 E2F2 TNF GBA1 AGER THBS1 ECRG4 PHB1 SLC13A3 PDP2 MAP3K3 BIRC5 TNFAIP3 EEF1A1 H1-5 NRAS PBK H2BC17 SRSF1 SMAD9 PPP1CC ALOX15B ANAPC4 CYP1B1 CALR MAP2K1 H2BC12L OR1E1 SIRT1 H4C5 RNASET2 MCU SUZ12 TRPV4 MYBL2 MKNK1 IFI16 CPN1 TFAM CDKN1C TCF4 PRMT6 RAD50 ZMAT3 MAP2K7 ATXN7L3B PTGER2 CDKN2D RPP38 RBBP4 AKT3 CCNB3 FANCD2 RAD9A AGO3 OPA1 PAX3 CENPE EREG SLC25A31 SPHK1 DKK1 RAC1 HIPK4 CYSLTR1 TOP2A CDC27 QTRT1 CAPN2 IDH1 DBF4 ME2 PPM1D H1-3 HBEGF ERCC1 RSL1D1 RHOB MAPK12 CAPN1 RAD1 YBX1 CCNA2 CCAR1 CTC1 ZKSCAN3 MOV10 RRM1 RELA H2AC6 LIN37 IGFBP1 CABIN1 ZFP36L1 INHBB HSD17B2 TK1 CCND3 AGO1 H4C12 FOXA3 RBL2 ALOX12 AGR2 ZMPSTE24 GPI CITED2 TGFB3 EZH2 PPP3R2 CDKN2AIP RIT1 SATB1 VAMP8 KCNJ12 IGFBP7 TPX2 CCND2 TWIST1 LAMA1 ARG2 IL4 PTGS1 EWSR1 RHOA PLA2G4A UBE2E1 CHEK2 PIAS4 MECP2 PSTPIP2 H2BC9 CAV1 CENPA MAP2K4 RBX1 MORC3 CALM3 YY1 EIF2S2 H2BC21 H4C2 PCNA IFNB1 GBX2 MCL1 NOS1 PRC1 QPRT SPTLC1 LTC4S KL RABAC1 DHRSX CKB CBX6 LCAT TRIM10 TOP1 H2BC14 DUSP4 MMP3 E2F3 IL12RB2 ZMYND11 CLIP1 HK1 BRAF MIF PIK3CA H4C8 TERF2 TLR4 PIK3R2 TSC2 WNT5A NF1 CERS2 IGFBP4 PRKAA2 NAMPT CD44 HLA-A PDHA1 AKT1 TGFB1 TCEA3 PSMD14 SMC5 FOXO1 PIK3R3 ALDH1A3 CLU HIRA PDK1 SELENON MAPK11 H2BC10 FRS3 MAF PEA15 ITPR3 ATF7IP MAD2L1BP TNFSF13 PTEN BMAL1 HLA-C H3-3B H2AC20 PRKAA1 DDX54 IVNS1ABP IGFBP6 COL1A2 ULK3 MDM4 CDC23 UHRF1 PML ARHGAP28 RPS6KA3 RECQL4 SOD2 PIK3R1 B2M CALML6 CDKN2A PHC2 H4C1 SMAD6 VASH1 HEPACAM CDKN1A H2AZ2 ADCY3 FGF2 DPY30 PTGS2 TADA3 ENG H1-2 SNAI1 MYC MAPK9 ING1 LTA4H MAP2K2 H4C16 VPS18 BTG3 MRAS TGFBR1 RAPGEF4 ILF3 MAP2K3 GADD45G ARHGEF10L NUSAP1 S1PR5 TAGLN NRG1 PNPT1 MSN H4C3 EEF1B2 NFATC3 CXCL14 CDK6 ANAPC2 CDC25A RRM2 H3C3 HYOU1 MAD2L1 PIM1 DNM1L BRCA1 RAN MAPK7 LIN54 MATCAP1 CALML4 CALCA GNAS H3C6 PTGDS ALDH3A2 EP400 H3C1 GSK3B ERRFI1 SMAD4 H4C9 CDK4 H3C11 NFKB1 RB1 SMAD1 VDAC3 SERPINE1 THBS4 NOL9 HSPA1A RASSF5 RBBP7 S100A11 CXCL8 TES JUN COX7A1 PTGER4 CNOT6 SRSF3 KIF4A MAPK8 E2F4 KYNU RPS6KA2 NMNAT2 ANAPC15 AADAT PTGER1 TSC22D1 H2BC1 ZBTB7A PGK1 PHC3 ADAMTS5 RPS6KA6 GNAQ NFATC1 H4C11 ELN MAP4K4 HUS1 SNCA H4C14 PPP3CC SLC16A7 RNF114 BRD7 GJA1 GUCY2C IGSF3 ROMO1 H3C13 UBN1 GRP MAML1 GSN PDP1 RAB13 BCL2L1 ANAPC5 PSD H4C15 IRF5 SVOP H3C2 RAB5B E2F1 IL15 HMGA2 MMP7 H3C14 PRG2 SLC25A5 MARCHF5 SLC25A4 CCNA1 TNRC6A STAT3 CDYL2 ZFP36L2 PPID SOD1 CCNB2 H3C12 C7 EIF4EBP1 ISG15 IL6 H2AC4 ETS2 AIMP2 HMGA1 NPTXR KIF23 TINF2 NCAM1 MAP2K6 TNRC6C SGPP1 LGALS9 PPP1CA SMC4 SREBF1 PIK3CD AGO2 PIN1 H2BC5 VDAC1 SMAD5 ERGIC2 PLK1 MAPK10 ASAH1 ACMSD CREG1 PLA2R1 QPCT CDKN2C SIRT3 DEGS1 IRS1 DKC1 ADH1B H2AC14 GTF2E1 CLTB RASSF1 EXOSC9 APLP1 IL1A SMPD1 MFN1 CLK2 TNRC6B ZNF277 ALOX5AP EEF1E1 HDAC1 EHF RBM38 SP1 PLEKHG2 TOPBP1 TREM1 KPNB1 ARID1A A2M MAP3K1 H3C8 DUSP6 GOT2 ID1 HAVCR2 UBE2C NEK6 SCO2 GABBR2 SPAG5 CCNE2 SLC30A10 DAXX SIRT2 MTOR PKM PPP1CB G6PD MAGEA2 FOS H2AC7 ARHGAP18 SPI1 TFDP2 WFDC1 JAK2 PSMB5 ING2 ANAPC11 PLK4 PTTG1 ZNF148 ATM TXN KAT5 RPS6KA1 IGFBP5 CALM1 HBG1 KIF11 SCMH1 EIF2AK1 ABI3BP HTATIP2 CYP3A4 CHEK1 NFATC2 PPL CTSZ LDB2 LDLRAP1 H2BC4 EIF5A TNFAIP2 SIRT6 STAT6 FOXA2 CNOT6L PRKCB HBG2 CCDC85B DAGLB MAPKAPK3 HJURP TGFB1I1 CDC25B IDO2 CALML5 JDP2 TGFB2 AKT2 H1-4 NFATC4 ALOX15 SMPD3 HELLS CCL27 VIM NPM1 CALM2 IL12B TCF3 HIF1A RGL2 TDO2 NME2 MME PPP1R13B HSPA9 NUP62 AHR TBX2 SIM2 ASF1A NUAK1 HSPA5 FZR1 VDAC2 RHEB H1-1 SMURF2 GNAO1 MAP1B APEX1 RING1 CXCR2 IGF1 BCL2L11 TFDP1 SQSTM1 RAB31 KIF20B FOXM1 CACNA1D SLC2A1 HLA-F SPARC PDGFB IGFBP2 AGT AFMID UBB CBX4 ACD PTGES TRAF3IP2 PARP1 TBXAS1 RACGAP1 IRF7 DNMT3A H3C4 PHC1 FN1 FHIT RABGGTA SERPINB2 ANAPC16 SMARCB1 CERS4 ERF IL21 GATA4 TERF2IP PLCB1 S1PR2 ABI3 ESM1 H2BC3 CEBPB AOPEP EHMT2 H2AC16 HSPB1 CCND1 KRAS H2AC18 H3C7 NDN OPTN ALOX5 CDC26 PRXL2B SMC6 GADD45A H2BC8 IDO1 PEBP1 HLA-E CCN4 BACH1 PAWR KIF2C BTRC SGMS2 PPP3R1 PLAUR H2AB1 SLC4A4 SMAD3 ANAPC7 RBP2 PPP3CA B3GAT1 EHMT1 ABCA1 MAPKAPK5 TGFBR2 LIN9 IGFBP3 GAPDH STAT1 TFAP4 AGO4 ALDOC FGFR2 KIF20A HBS1L H2BC13 CCNB1 EGR1 CPEB1 NEK4 MAPK3 FH ANAPC1 H3-3A MKI67

Column: Table_1.xlsx-kegg_hsa04218-kegg_hsa04218
Caption: Summary of senescence related gene sets and genes  Click here for additional data file
Genes (156): IGFBP3 SMAD2 CALML3 CHEK2 CXCL8 RASSF5 MAP2K1 FOXO3 NFATC2 HLA-E HLA-G CDKN2A ITPR1 ATR CDK6 E2F4 LIN52 RHEB VDAC2 CCND2 TGFB2 NRAS CAPN2 SLC25A5 PIK3CB TP53 PPID RBBP4 CCNB2 ETS1 HIPK4 MAPKAPK2 HLA-B RAD1 LIN9 MYBL2 E2F1 RAF1 HUS1 CDKN2B CDK4 IL6 PPP3CC TRPM7 HIPK1 CALML4 CAPN1 GADD45B TGFBR1 RELA RRAS IL1A SIRT1 RAD9A TRPV4 LIN37 PPP1CC CDKN1A RRAS2 FOXM1 CCND3 BTRC MAPK1 MRAS SMAD3 HIPK3 PPP1CB PPP1CA PIK3R1 CCNA2 SERPINE1 ZFP36L1 CCNA1 KIR2DL4 EIF4EBP1 CALML6 MAPK12 E2F2 PIK3CA MAPK13 MAPK11 NFKB1 KRAS NBN GADD45G ITPR3 AKT1 RAD9B RBL1 CCND1 AKT2 PIK3R3 TRAF3IP2 SLC25A4 E2F5 MAPK3 CALML5 HRAS FOXO1 CCNE2 NFATC1 TGFB1 LIN54 AKT3 CCNB1 TGFB3 VDAC1 CACNA1D PTEN CCNB3 MCU CDC25A MAPK14 PPP3R2 TSC2 SLC25A6 MRE11 PPP3CA MTOR CDK1 HLA-C RBL2 NFATC4 PIK3R2 MAP2K3 MDM2 HLA-F CDK2 VDAC3 CALM2 CALM3 SLC25A31 TSC1 NFATC3 MAP2K2 ZFP36L2 HLA-A MAP2K6 RAD50 CALM1 CHEK1 GADD45A TGFBR2 RB1 PIK3CD ATM HIPK2 GATA4 PPP3CB ITPR2 FBXW11 CCNE1 E2F3 SQSTM1 MYC PPP3R1

Column: Table_1.xlsx-GO_BP_1-GO_BP_cellular_senescence
Caption: Summary of senescence related gene sets and genes  Click here for additional data file
Genes (80): ING2 RSL1D1 BMPR1A SMC5 ATM TERF2 MAPK11 MAP2K3 MAGEA2 CDKN1A HRAS ZKSCAN3 ZNF277 OPA1 PRKCD CDKN2B ECRG4 LMNA B2M KIR2DL4 MAPK8 MAPKAPK5 PNPT1 VASH1 SLC30A10 NEK6 TBX2 MAP2K7 MAPK14 ULK3 CDK6 YBX1 NSMCE2 IGF1R PLK2 ABL1 TERT MAP2K1 H2AX TBX3 BCL6 YPEL3 CALR CGAS NEK4 RBL1 CDKN1B CDKN2A MAP3K5 SIRT1 HMGA1 HMGA2 SRF MAP3K3 TP53 ZMPSTE24 SMC6 PML NPM1 BMAL1 ID2 MAP2K6 AKT3 KAT5 WNT16 KAT6A PLA2R1 ABI3 PRMT6 EEF1E1 NUAK1 MAP2K4 SPI1 WRN TWIST1 FBXO5 MAPK10 CDK2 PAWR MAPK9

Column: Table_1.xlsx-GO_BP_2-GOBP_STRESS_INDUCED_PREMATURE_SENESCENCE
Caption: Summary of senescence related gene sets and genes  Click here for additional data file
Genes (8): WNT16 BMAL1 CDKN1A MAPK14 SIRT1 PLA2R1 MAPKAPK5 TP53

Column: Table_1.xlsx-GO_BP_3-GO_BP_negative_regulation_of_cellular_senescence
Caption: Summary of senescence related gene sets and genes  Click here for additional data file
Genes (17): PLK2 TERF2 HMGA2 SIRT1 FBXO5 YBX1 ABL1 ZKSCAN3 SLC30A10 RBL1 AKT3 TBX2 MAP3K3 TERT BCL6 TWIST1 CDK6

Column: Table_1.xlsx-GO_BP_6-GO_BP_positive_regulation_of_cellular_senescence
Caption: Summary of senescence related gene sets and genes  Click here for additional data file
Genes (10): B2M SIRT1 ARG2 PAWR YPEL3 ABI3 HLA-G EEF1E1 KIR2DL4 CGAS

Column: Table_1.xlsx-GO_BP_7-GO_BP_regulation_of_cellular_senescence
Caption: Summary of senescence related gene sets and genes  Click here for additional data file
Genes (38): VASH1 HLA-G CDK6 TERT ZMPSTE24 BCL6 ARG2 TWIST1 PLK2 NEK4 SLC30A10 RSL1D1 TBX2 CGAS BMPR1A NEK6 NUAK1 KIR2DL4 ABL1 ZNF277 HMGA2 TP53 RBL1 ZKSCAN3 FBXO5 B2M BMAL1 YBX1 PAWR ABI3 PNPT1 AKT3 YPEL3 EEF1E1 SIRT1 ING2 TERF2 MAP3K3

Column: Table_1.xlsx-GO_BP_8-GO_BP_replicative_senescence
Caption: Summary of senescence related gene sets and genes  Click here for additional data file
Genes (16): CHEK2 WRN MME TP53 ROMO1 CDKN2A PLA2R1 CHEK1 CTC1 ERCC1 TERT SERPINE1 CDKN1A ATR ATM WNT16

Column: Table_1.xlsx-Reactome_1-REACTOME_CELLULAR_SENESCENCE
Caption: Summary of senescence related gene sets and genes  Click here for additional data file
Genes (193): AGO3 SUZ12 CCNA1 IFNB1 MAP2K4 TFDP1 CDC26 H3C1 H4C1 H4C12 UBN1 RNF2 H3C3 ANAPC7 TNIK CCNE2 MAPK8 E2F2 H2BC5 H3C8 H3-3B UBE2S RPS6KA2 ETS2 ATM ANAPC11 LMNB1 RELA TNRC6B NFKB1 H2BC10 MAPKAPK5 H3C11 CDC27 CABIN1 MAPKAPK3 RBBP4 MAPK11 TXN UBA52 H1-3 MAP2K6 H3-4 CDC23 ETS1 CDC16 CBX4 MAP4K4 H3C2 VENTX CDKN1A RB1 AGO4 H4C6 H2AZ2 H1-0 H2BC6 H2BC17 TP53 H3C10 IGFBP7 H3C12 H2BC9 FZR1 H1-1 UBE2D1 H3C6 H3C15 CDK2 ANAPC16 H4C15 TFDP2 H2BC1 H2BC13 H2BC26 HMGA1 FOS ANAPC15 MAP3K5 RPS6KA1 H2AC20 H4C4 PHC1 H2BC12L IL6 ANAPC2 CEBPB MAPK3 MDM4 CBX2 H4C14 STAT3 MRE11 H4C3 TNRC6C TERF1 H1-5 MAP2K7 H4C9 CDK6 UBE2C ID1 H3-3A ERF H2AJ H3C7 CBX8 BMI1 H1-4 PHC2 H2BC4 H2AB1 H2AC4 TERF2 H2AC7 H2BC3 ASF1A CDK4 RAD50 H2BC8 MOV10 RING1 RPS27A CBX6 EHMT1 H2AZ1 H2BC11 CDKN2B E2F3 UBB ANAPC4 POT1 HIRA IL1A EHMT2 H2BC21 HMGA2 MINK1 EED MAP2K3 JUN H3C14 H2BC12 H4C11 RBBP7 EP400 H4C5 CCNE1 ACD PHC3 CDKN1B SP1 H2AC14 NBN MAPK1 ANAPC5 MDM2 TERF2IP CDKN2D TINF2 MAPKAPK2 AGO1 H2AC8 MAPK14 H4C13 MAPK10 SCMH1 H3C4 KAT5 H2AC6 RPS6KA3 KDM6B CDKN2C H2BC14 H1-2 ANAPC10 UBE2E1 E2F1 MAPK7 CDKN2A H2AX EZH2 H2BC15 TNRC6A CXCL8 ANAPC1 H4C2 H2BC7 H3C13 CCNA2 MAPK9 UBC H4C8

Column: Table_1.xlsx-Reactome_2-REACTOME_DNA_DAMAGE_TELOMERE_STRESS_INDUCED_SENESCENCE
Caption: Summary of senescence related gene sets and genes  Click here for additional data file
Genes (77): HMGA2 H2AC20 H4C13 H2BC5 CDKN1A CCNE1 H2BC6 H4C9 H1-4 H2BC8 H2AZ1 CCNA2 H2AJ UBN1 H2BC26 H4C1 H2AX H2BC14 CCNE2 TERF2IP H4C2 TINF2 H2AC4 H2BC11 POT1 EP400 H2BC21 H2BC17 TP53 RB1 H2AZ2 H1-0 H4C5 TERF2 CABIN1 H2AB1 H2AC8 H2BC3 H2AC6 H3-4 H4C12 HIRA H1-3 H2BC12 H1-2 H1-1 H2BC1 H2BC13 H2AC7 H4C14 H1-5 H4C6 H2BC10 H2BC15 NBN H2AC14 H2BC4 LMNB1 HMGA1 MRE11 H2BC9 H2BC7 CDK2 CCNA1 ACD TERF1 H4C3 H4C15 H4C8 H4C4 CDKN1B ASF1A ATM RAD50 H2BC12L KAT5 H4C11

Column: Table_1.xlsx-Reactome_3-REACTOME_ONCOGENE_INDUCED_SENESCENCE
Caption: Summary of senescence related gene sets and genes  Click here for additional data file
Genes (33): AGO4 ID1 AGO1 MAPK3 CDK4 RB1 TNRC6A TNRC6C AGO3 SP1 TFDP2 CDK6 CDKN2C E2F1 ETS2 TFDP1 TNRC6B CDKN2A RPS27A UBB TP53 MAPK1 MDM2 MDM4 UBA52 UBC CDKN2B E2F3 ERF MOV10 ETS1 CDKN2D E2F2

Column: Table_1.xlsx-Reactome_4-REACTOME_OXIDATIVE_STRESS_INDUCED_SENESCENCE
Caption: Summary of senescence related gene sets and genes  Click here for additional data file
Genes (121): MOV10 CDKN2A KDM6B H2AC14 RBBP7 MAP4K4 AGO4 UBA52 H4C8 H2BC15 CDKN2C H4C12 E2F2 MAPKAPK5 H4C5 H2AZ1 H2BC6 MAPKAPK3 H3C6 H4C2 H4C9 H2AC7 H2BC21 H2AX H4C1 H3C14 H4C11 EED H2BC3 TP53 E2F1 AGO1 H3C2 IFNB1 MAP2K7 H3C11 CDKN2D MAPKAPK2 TNRC6C RING1 SUZ12 TNIK RNF2 MAPK14 H3-3A CBX6 MAPK10 UBC H2BC10 MAPK1 H2BC14 FOS MAP2K6 H3C8 CDK6 TNRC6B H3C1 MAPK3 H3C4 H2BC11 TFDP1 TNRC6A CDKN2B H4C13 AGO3 H2AC8 H3C12 H4C15 EZH2 TXN H4C6 H2AC20 H2BC17 H3C13 MDM2 H4C3 CDK4 E2F3 H2AJ H2BC12L MAP2K3 SCMH1 MAPK8 H3C15 H2BC12 H2BC26 H3C10 H2BC9 BMI1 H2BC13 TFDP2 H2AC6 MDM4 H4C14 MAP3K5 UBB PHC3 PHC1 MAP2K4 PHC2 H3C3 CBX8 H2BC7 RPS27A MAPK9 H3C7 H2BC8 H2AB1 H2BC4 H2AC4 H3-3B H2AZ2 H2BC1 RBBP4 JUN H2BC5 MINK1 CBX2 H4C4 CBX4 MAPK11

Column: Table_1.xlsx-Reactome_5-REACTOME_SENESCENCE_ASSOCIATED_SECRETORY_PHENOTYPE_SASP
Caption: Summary of senescence related gene sets and genes  Click here for additional data file
Genes (109): UBE2C H4C6 CDC26 H2BC12 ANAPC1 NFKB1 H2BC3 H2BC9 H3-3B RPS6KA3 H2BC7 CXCL8 CDK2 H2BC21 UBC H2BC13 H4C5 CEBPB CDC23 CDC27 ANAPC11 CDK6 H2BC5 H2BC10 H2BC11 UBE2E1 H2BC4 H3-3A FZR1 H4C15 MAPK3 ANAPC5 RPS6KA1 H3C10 CDKN1A IL1A H2BC26 VENTX H3C7 JUN H3C14 RPS27A H3C12 H2AX UBE2S UBE2D1 H3C15 H2BC17 CDKN2B H2AC7 H2AJ H4C8 ANAPC10 H3C6 H4C4 EHMT1 ANAPC4 H2AC8 H4C11 H2AC4 H4C9 CDKN2C H2BC15 CDKN1B CCNA1 H3C2 H3C4 UBB ANAPC16 H3C3 CCNA2 H2AC6 H2AZ1 ANAPC2 CDKN2A CDC16 RELA RPS6KA2 H2BC12L H2BC6 H4C13 H2BC14 UBA52 H4C1 EHMT2 ANAPC7 FOS H3C11 H2AC14 H2BC1 H4C2 MAPK7 IL6 H3C1 MAPK1 H2AZ2 ANAPC15 H2BC8 CDK4 H4C12 H4C14 IGFBP7 H4C3 H3C13 H3C8 CDKN2D STAT3 H2AB1 H2AC20

Column: Table_1.xlsx-GSEA_2-FRIDMAN_SENESCENCE_DN
Caption: Summary of senescence related gene sets and genes  Click here for additional data file
Genes (12): MARCKS COL3A1 CCN4 EGR1 E2F4 CDC25B BMI1 LAMA1 ALDH1A1 LDB2 CCNB1 ID1

Column: Table_1.xlsx-GSEA_3-FRIDMAN_SENESCENCE_UP
Caption: Summary of senescence related gene sets and genes  Click here for additional data file
Genes (77): CDKN1C RAB5B CCND1 S100A11 AOPEP OPTN TP53 SERPINB2 EIF2S2 SPARC TFAP2A TGFB1I1 CLTB RABGGTA FILIP1L CXCL14 CREG1 RBL2 CD44 HPS5 CDKN2B NDN RAC1 RGL2 TNFAIP3 TNFAIP2 MAP1LC3B CDKN2A F3 IGFBP5 CYP1B1 IFNG ISG15 SMPD1 RRAS ALDH1A3 CDKN2D RAB31 MMP1 ESM1 IGFBP6 HSPA2 FN1 ING1 CRYAB IGFBP7 IGSF3 TSPYL5 IGFBP1 VIM IFI16 IGFBP2 IGFBP4 GSN RHOB TES HTATIP2 CDKN1A MDM2 RAB13 SMURF2 HBS1L MAP2K3 CCN2 SOD1 PEA15 STAT1 THBS1 NRG1 IGFBP3 NME2 COL1A2 CITED2 IRF7 IRF5 SERPINE1 GUK1

Column: Table_1.xlsx-GSEA_4-KAMMINGA_SENESCENCE
Caption: Summary of senescence related gene sets and genes  Click here for additional data file
Genes (40): PLEKHA7 ABHD8 NOL9 GRP ARHGEF10L ARHGAP28 HMGN1 PLEKHG2 FHIT ELAVL1 CDYL2 SVOP QTRT1 KPNB1 NELFA RABAC1 ARID1A LLPH TCEA3 FRS3 GNAO1 CPN1 ATXN7L3B VPS18 CLK2 PSD MKI67 TGFB2 THBS4 GTF2E1 KYNU LIN54 DAGLB CCAR1 DHRSX KCP DDX54 MATCAP1 EZH2 ID1

Column: Table_1.xlsx-GSEA_5-TANG_SENESCENCE_TP53_TARGETS_DN
Caption: Summary of senescence related gene sets and genes  Click here for additional data file
Genes (55): TPX2 CENPE MAP1B BUB1 EZH2 RACGAP1 PTTG1 UBE2C PPL ADARB1 TK1 CCNA2 CCNB2 H2AC16 CDC25A PBK FBXO5 PRC1 PLK4 FOSL2 KIF4A NEK2 SPAG5 MAF AURKB KIF20A CDK1 PDP1 ADH1B TTK KIF11 BARD1 CENPA NRGN CDC20 KIF23 LMNB1 IL12RB2 OR1E1 QPCT EXOSC9 IGFBP5 TFAM NUSAP1 CTH ZFY SMC4 TCF4 NUP62 MRE11 BIRC5 TOP2A DBF4 KIF20B TREM1

Column: Table_1.xlsx-GSEA_6-TANG_SENESCENCE_TP53_TARGETS_UP
Caption: Summary of senescence related gene sets and genes  Click here for additional data file
Genes (33): MMP3 ABCA8 USF2 SLC4A4 APLP1 GBX2 LCAT VAMP8 SNCA ZMAT3 A2M HBG1 WFDC1 CCND2 GABBR2 CLIP1 GMFG RAPGEF4 BACE1 ADAMTS5 C7 HSD17B2 CCDC85B ALDH3A2 TSPAN12 HBG2 TFAP4 NRG1 COX7A1 CDKN1A SIM2 IVNS1ABP PSTPIP2

Column: Table_1.xlsx-GSEA_7-WP_GLYCOLYSIS_IN_SENESCENCE
Caption: Summary of senescence related gene sets and genes  Click here for additional data file
Genes (11): HK1 PGK1 ALDOC PRKAA1 RB1 G6PD ENO1 LDHA TP53 PKM GAPDH

Column: Table_1.xlsx-GSEA_8-WP_KYNURENINE_PATHWAY_AND_LINKS_TO_CELL_SENESCENCE
Caption: Summary of senescence related gene sets and genes  Click here for additional data file
Genes (23): ACMSD KLF5 EIF2AK4 QPRT EIF2AK1 IDO2 AFMID TDO2 TP53 AADAT NOS1 AHR FOXO1 CDKN1A IFNB1 KMO IDO1 TLR4 HAAO IFNG KYNU TNF IL1R2

Column: Table_1.xlsx-GSEA_9-WP_NAD_METABOLISM_IN_ONCOGENEINDUCED_SENESCENCE_AND_MITOCHONDRIAL_DYSFUNCTIONASSOCIATED_SENESCENCE
Caption: Summary of senescence related gene sets and genes  Click here for additional data file
Genes (24): ELAVL1 MDH2 SCO2 GOT2 SIRT1 RB1 IL6 SIRT2 SIRT5 PRKAA1 CCL27 HMGA1 SLC2A4 GOT1 SIRT3 NMNAT2 NAMPT MDH1 RELA TP53 SLC2A1 G6PD PARP1 IL1B

Column: Table_1.xlsx-GSEA_10-WP_PROSTAGLANDIN_AND_LEUKOTRIENE_METABOLISM_IN_SENESCENCE
Caption: Summary of senescence related gene sets and genes  Click here for additional data file
Genes (31): CYSLTR1 PLA2G4A PTGIS GNAI1 HRAS RB1 PTGS1 ALOX12 ALOX5AP IGFBP5 MAPK11 PTGER3 GNAQ PRXL2B ADCY3 PTGER4 LTC4S ALOX5 PLCB1 CDKN1A GNAS LTA4H TBXAS1 PTGS2 ALOX15B SIRT1 PTGES PTGER1 ALOX15 PTGDS PTGER2

Column: Table_1.xlsx-GSEA_11-WP_SPHINGOLIPID_METABOLISM_IN_SENESCENCE
Caption: Summary of senescence related gene sets and genes  Click here for additional data file
Genes (28): KDSR SMPD3 UGCG S1PR5 CDK4 SPTLC1 DEGS1 SGPP1 S1PR2 SGMS2 S1PR1 ASAH1 CDKN1A GLB1 MTOR PLCB1 PRKCA SPHK1 MAPK1 RB1 TERT CERS4 CDK2 RPP38 GBA1 CERS2 PRKCB E2F1

Column: Table_1.xlsx-GSEA_12-WP_TCA_CYCLE_IN_SENESCENCE
Caption: Summary of senescence related gene sets and genes  Click here for additional data file
Genes (10): PDHA1 ME1 PDK1 MDH1 PDP2 TP53 BRAF FH ME2 GOT1

Column: Table_1.xlsx-csgene-csgene
Caption: Summary of senescence related gene sets and genes  Click here for additional data file
Genes (476): PML MAP3K1 IGFBP5 MAML1 RXRB H2BC12L NAMPT IGFBP1 TP53 MYC FANCD2 TADA3 ERF TSC22D1 FOS DNM1L MRE11 NSMCE2 H4C15 CD44 PHC3 HRAS FGFR2 CAV1 EHMT2 FOXA1 ANAPC7 EWSR1 ASF1A CENPA IGFBP3 H4C14 SMAD6 KAT6A H2AC8 AURKB UHRF1 MAPK3 AGO1 H2AC7 NEK6 UBA52 ACKR1 DNAJC2 BTG3 TWIST1 ZBTB7A BMAL1 TFDP1 TNRC6C CNOT6 H2AC4 MAGEA2 RNF114 SLC13A3 E2F2 MAPKAPK3 MKNK1 CCND1 POU2F1 CDK4 CDKN2D PPARD RIT1 MMP7 MINK1 IRF7 IL15 MAP2K3 ANAPC11 EHF APEX1 FOXO1 H4C11 UBE2E1 DNMT3A CBX4 BCL2 SMARCA2 FOXM1 UBN1 ANAPC10 ETS2 CIP2A RBL2 MAPK8 AGO3 H3C2 MAP2K1 CXCL8 KDM6B MARCHF5 BUB1B MCL1 UBE2C MTOR CCNE1 SNAI1 CBX2 AGT CDC26 IRS1 ERBB2 PRKDC ESR2 TERF2 MAP2K4 CCNE2 SIRT1 NINJ1 ILF3 H2AZ1 H3C12 PLAUR WNT16 PROX1 TP73 STAT1 PCNA TBX3 WRN RAN MAPK11 ETS1 SMURF2 JDP2 NTN4 SOD2 ELN SMARCB1 RBL1 SPINT2 H2AC14 CHEK1 ENG H2BC12 TCF3 CTSZ SMAD3 TP63 HIRA CBS H4C2 CDC16 LMNB1 HELLS H3C3 MXD1 EEF1B2 KCNJ12 SMC5 IFI16 YY1 DEK UBE2D1 ACD TGFB1 RNF2 SMC6 SRSF3 RBX1 CDC23 PLA2R1 TNFSF13 FOXA3 RPS27A KIT EGR1 TERF1 MFN1 GAPDH IL4 H4C3 RBP2 TXN G6PD TRIM10 H2AC18 PDGFB E2F7 SMAD9 H4C12 RB1 S100A6 TYMS ANXA5 SP1 TERF2IP YPEL3 IRF5 ANAPC4 MAPK7 GSK3B KL PRKAA2 SLC16A7 H3C10 BRAF CDKN1B H3C15 IFNG GJA1 RNASET2 HMGA2 MSN CDKN2A HSPB1 MAPK1 H3C13 PBRM1 CDC42 DKK1 H3C4 AKT1 DAXX H2BC21 H3C11 B3GAT1 H3C7 DKC1 POT1 E2F3 ANAPC5 PIN1 PGD FZR1 PIM1 RELA BIRC5 H4C6 H2BC15 ATM NDRG1 H3C1 H3-3B UBE3A HBEGF CTSD PSMD14 ABCA1 TNRC6B ATF7IP IL12B H4C1 H2BC3 H2BC5 H2BC17 ECRG4 SUN1 PPARG LGALS9 TGFB2 PRKCI SCMH1 SMAD7 PSMB5 HSPA9 PRKCD ERRFI1 NCAM1 H4C8 HDAC1 MAPKAPK5 CNOT6L EEF1A1 KRT5 ARHGAP18 CBX8 CDKN1A RPS6KA6 EED MYBL2 SELENON ANAPC1 RPS6KA3 IL21 MOV10 CALR CEBPG IDH1 H2AB1 H2BC13 MAP3K5 BCL2L1 ASS1 TNIK ZNF148 CEBPB PHC1 RAC1 EREG PRL MAPK10 HJURP TBX2 ULK3 BRCA1 IL6 IGF1R CABIN1 H2AC19 MDM2 AGO4 H4C9 MAP4K4 ANAPC2 GNAO1 WNT5A CSNK2A1 CDK2 OPA1 PARP1 EHMT1 AIMP2 RPS6KA2 IGFBP7 DUSP4 PAX3 SMAD1 EGFR PIAS4 LMNA CCNA2 LDLRAP1 NPTXR RBBP4 H3C8 H3C14 SUZ12 CDK6 PHB1 ZMYND11 MAP2K7 MORC3 AGR2 DPY30 RPS6KA1 TMEM140 KDM2B PRG2 H2BC26 GUCY2C KIF2C TAGLN CTNNAL1 AGER H2AC6 RAF1 MAP2K6 MIF SIRT3 CYP3A4 E2F1 TOP1 GPI PHC2 TSLP NFKB1 SHC1 STAT6 IDO1 TNF SRF PGR FIS1 MAD2L1BP DUSP6 HEPACAM JAK2 PPM1D TNRC6A ID1 CCNA1 H4C13 CDKN2B EZH2 H2BC11 MAPK14 IGF1 HYOU1 ITGB4 BMI1 CBX6 MECP2 CALCA FGF2 PPP1R13B ING1 RING1 RAD50 CXCR2 H4C5 CPEB1 EP400 RBM38 CDKN2AIP MCM3AP PEBP1 PLK1 HAVCR2 BACH1 SREBF1 PTEN CRTC1 H3-4 NBN KRAS BRD7 HNRNPA1 SIRT6 MCRS1 H2AX YBX1 NR1H2 TINF2 RHOA AGO2 CRTC2 ABI3BP BUB1 RECQL4 H2BC9 ZMAT3 UBC CDC27 H3-3A GADD45G ID2 SENP1 KIR2DL4 ERGIC2 CAVIN1 TOPBP1 RPL5 PIK3CA MAD2L1 HSPA5 MAPKAPK2 TERT FOXA2 RBBP7 HMGA1 SMAD5 BCL2L11 STAT3 HIF1A SKIL CDK1 NOX4 EIF5A SATB1 RASSF1 RRM1 UBB H2BC1 H4C4 SMAD2 H3C6 H2AC20 ZMPSTE24 PNPT1 NDN H2BC14 RRM2 SMAD4 MAPK9 CKB HSPA1A SRSF1 CDKN2C CLU AIM2 SOX5 H4C16 JUN IRF3
